Paper: PMC8786890
Gene lists read by software from the paper's tables and supplementary files (Rummagene). Names were converted to human gene symbols, whatever the organism studied; row order is not kept.

Column: 41598_2021_2159_MOESM3_ESM.xlsx-Supplementary_Table_S3-Unnamed_3
Caption: throughout the genome (Fig. 2), and within many genes and non-coding regions. Supplementary Table **S3**  Supplementary Information 3
Genes (134): ACOT12, ADCK1, ADH1C, AP3D1, ARHGAP29, ASL, ASS1, ATF3, ATM, AXIN2, BCL2, BCL3, BHMT, BHMT2, BLM, BMP2, BMP4, BRCA1, BRIP1, BSPRY, CADM1, CBS, CCL2, CDH1, CDKAL1, CHDH, CHKA, CLPTM1, COL11A2, COL2A1, CRISPLD2, CTNNB1, CYP1A1, DHFR, DLG1, DNMT3B, E2F1, EDN1, EGF, EGFR, EN2, FGF1, FGF18, FGF2, FGF3, FGF7, FGFR1, FGFR2, FHOD3, FN1, FOXE1, FPGS, GABRB3, GCH1, GLI2, GREM1, GRHL3, GSK3B, GSTM1, GSTP1, GSTT1, IRF6, JAG2, KIF26B, LAMA1, MKNK2, MLH1, MMP10, MMP13, MMP14, MMP16, MMP2, MMP25, MMP27, MMP28, MMP3, MMP7, MMP9, MSH2, MSH6, MSX1, MTHFD1L, MTHFR, MYCT1, NBN, NEGR1, NINJ2, NOG, PAH, PAX9, PCYT1A, PEMT, PIAS1, PON1, PON2, PON3, PTCH1, PVR, RAD50, RAD51, RARA, RHPN2, RING1, RYK, SATB2, SCAMP1, SEMA4D, SKI, SLC25A13, SLC39A7, SMYD3, SPTBN1, SUMO1, SUMO3, SYNE1, TANC2, TBX10, TGFA, TGFB1, TGFB3, THADA, TIMP1, TIMP2, TIMP3, TSPAN11, VAX1, VIM, WDR86, WNT11, WNT3, WNT9B, YAP1, ZIC2, ZNF736

Column: 41598_2021_2159_MOESM4_ESM.docx-3-Gene_symbol
Caption: characteristics of the 43 studies10–12,32–71 included in the meta-analysis are presented in Supplementary Table **S1**  Supplementary Information 4
Genes (76): ABCA4, ADH1C, APC, ARHGAP29, ASL, ASS1, ATM, BLM, BRCA1, BRIP1, BSPRY, CBS, CCL2, CDH1, CDKAL1, CHDH, CHKA, CLPTM1, CRISPLD2, CTNNB1, CYP1A1, DHFR, DLG1, DNMT3B, DVL2, E2F1, EDN1, EGF, EGFR, EN2, FN1, FOXE1, FPGS, GABRB3, GCH1, GLI2, GNMT, GREM1, GRHL3, GSK3B, GSTM1, GSTP1, GSTT1, IRF6, JAG2, MAFB, MLH1, MSX1, MTHFD1, MTHFD1L, MTHFR, MTR, MTRR, NBN, NOG, PAH, PAX9, PCYT1A, PEMT, PTCH1, PVR, RAD50, RAD51, RARA, RING1, RYK, SATB2, SKI, SLC25A13, SLC39A7, TBX10, TCN2, THADA, VAX1, VIM, YAP1

Column: 41598_2021_2159_MOESM4_ESM.docx-4-Gene
Caption: characteristics of the 43 studies10–12,32–71 included in the meta-analysis are presented in Supplementary Table **S1**  Supplementary Information 4
Genes (16): APC, BHMT, CDH1, CTNNB1, FGF10, FGFR1, MAFB, MMP9, MTHFD1, MTHFR, MTR, MTRR, TCN2, TGFB3, WNT3, WNT9B

Column: 41598_2021_2159_MOESM4_ESM.docx-5-Gene
Caption: characteristics of the 43 studies10–12,32–71 included in the meta-analysis are presented in Supplementary Table **S1**  Supplementary Information 4
Genes (26): ABCA4, APC, AXIN2, BHMT, CDH1, CTNNB1, DVL2, FGF10, FGFR1, FOXE1, GREM1, GRHL3, IRF6, MAFB, MMP9, MTHFD1, MTHFR, MTR, MTRR, NOG, TCN2, TGFA, TGFB3, VAX1, WNT3, WNT9B
